Paper: PMC10579327 (part 1 of 2)
Source: Rummagene, which extracts columns of genes from supplementary tables. Genes are given as human symbols even where the study used another organism, and not in the table's order.

Column: 41467_2023_42233_MOESM6_ESM.xlsx-Fig1a-Gene; 41467_2023_42233_MOESM6_ESM.xlsx-Fig2a-symbol; 41467_2023_42233_MOESM6_ESM.xlsx-Fig6a-b-symbol; 41467_2023_42233_MOESM6_ESM.xlsx-FigS9-E3; 41467_2023_42233_MOESM5_ESM.xlsx-Sheet1-Supplementary_Data_1_Collected_E3_ligases_from_three_distinct_sources; and 1 more
Caption: Source Data
Genes (1071): AAMP, ABTB1, ABTB2, ABTB3, AHCTF1, AHI1, AHR, AIRE, AMBRA1, AMFR, ANAPC1, ANAPC10, ANAPC11, ANAPC13, ANAPC2, ANAPC4, ANAPC5, ANAPC7, ANKIB1, ANKRD9, APAF1, APC2, APPBP2, AREL1, ARID1A, ARID1B, ARIH1, ARIH2, ARK2C, ARMC5, ARNT, ARPC1A, ARPC1B, ASB1, ASB10, ASB11, ASB12, ASB13, ASB14, ASB15, ASB16, ASB17, ASB18, ASB2, ASB3, ASB4, ASB5, ASB6, ASB7, ASB8, ASB9, ATG16L1, ATG16L2, ATG5, AURKA, BACH1, BACH2, BARD1, BAZ1A, BAZ1B, BCL6, BCL6B, BFAR, BIRC2, BIRC3, BIRC6, BIRC7, BMI1, BOP1, BPTF, BRAP, BRCA1, BRWD1, BRWD3, BTBD1, BTBD10, BTBD18, BTBD19, BTBD2, BTBD3, BTBD6, BTBD7, BTBD8, BTBD9, BTRC, BUB3, C10orf90, C17orf78, CADPS2, CAP1, CAPS2, CBL, CBLB, CBLC, CBLL1, CBLL2, CBX4, CCAR1, CCIN, CCNB1IP1, CCNF, CDC16, CDC20, CDC20B, CDC23, CDC26, CDC27, CDC34, CDC40, CDCA3, CDH1, CFAP251, CFAP52, CGRRF1, CHAF1B, CHD3, CHD4, CHD6, CHFR, CIAO1, CISH, CNOT4, COP1, COPA, COPB2, CORO1A, CORO1B, CORO1C, CORO2A, CORO2B, CORO6, CORO7, CRBN, CREBBP, CSTF1, CUL1, CUL2, CUL3, CUL4A, CUL4B, CUL5, CUL7, CUL9, DAW1, DCAF1, DCAF10, DCAF11, DCAF12, DCAF12L1, DCAF12L2, DCAF13, DCAF15, DCAF16, DCAF17, DCAF4, DCAF4L1, DCAF4L2, DCAF5, DCAF6, DCAF7, DCAF8, DCAF8L1, DCAF8L2, DCST1, DCUN1D1, DCUN1D2, DCUN1D3, DCUN1D5, DDB1, DDB2, DENND3, DET1, DIDO1, DLG4, DMWD, DMXL1, DMXL2, DNAAF10, DNAI1, DNAI2, DNAI3, DNAI4, DPF1, DPF2, DPF3, DPH7, DTL, DTX1, DTX2, DTX3, DTX3L, DTX4, DYNC1I1, DYNC1I2, DYNC2I1, DYNC2I2, DYRK2, DZIP3, E4F1, ECT2L, EED, EFCAB8, EIF3I, EIPR1, ELOA, ELOA2, ELOB, ELOC, ELP2, EML1, EML2, EML3, EML4, EML5, EML6, ENC1, EP300, EPS8L3, ERCC8, F12, FAF2, FANCL, FBH1, FBXL12, FBXL13, FBXL14, FBXL15, FBXL16, FBXL17, FBXL18, FBXL19, FBXL2, FBXL20, FBXL22, FBXL3, FBXL4, FBXL5, FBXL6, FBXL7, FBXL8, FBXO10, FBXO11, FBXO15, FBXO16, FBXO17, FBXO2, FBXO21, FBXO22, FBXO24, FBXO25, FBXO27, FBXO28, FBXO3, FBXO30, FBXO31, FBXO32, FBXO33, FBXO34, FBXO36, FBXO38, FBXO39, FBXO4, FBXO40, FBXO41, FBXO42, FBXO43, FBXO44, FBXO45, FBXO46, FBXO47, FBXO48, FBXO5, FBXO6, FBXO7, FBXO8, FBXO9, FBXW10, FBXW10B, FBXW11, FBXW12, FBXW2, FBXW4, FBXW5, FBXW7, FBXW8, FBXW9, FEM1A, FEM1B, FEM1C, FUS, FYCO1, FZR1, G2E3, GAN, GEMIN5, GID4, GNB1, GNB1L, GNB2, GNB3, GNB4, GNB5, GRWD1, GTF2H2C, GTF3C1, GTF3C2, GZF1, HACE1, HDAC6, HECTD1, HECTD2, HECTD3, HECTD4, HECW1, HECW2, HERC1, HERC2, HERC3, HERC4, HERC5, HERC6, HIC1, HIC2, HIRA, HLTF, HOXB4, HUWE1, IBTK, IFT122, IFT172, IFT80, IL17RB, ING1, ING2, ING3, ING4, ING5, INTS12, IRAK1, IRAK4, IRF2BP1, IRF2BPL, ITCH, IVNS1ABP, JADE1, JADE2, KAT2B, KAT6A, KATNB1, KBTBD11, KBTBD12, KBTBD13, KBTBD2, KBTBD3, KBTBD4, KBTBD6, KBTBD7, KBTBD8, KCMF1, KCNRG, KCTD1, KCTD10, KCTD11, KCTD12, KCTD13, KCTD14, KCTD15, KCTD16, KCTD17, KCTD18, KCTD19, KCTD2, KCTD20, KCTD21, KCTD3, KCTD4, KCTD5, KCTD6, KCTD7, KCTD8, KCTD9, KDM2A, KDM2B, KDM5A, KDM5B, KDM5C, KDM5D, KDM7A, KEAP1, KIF21A, KIF21B, KITLG, KLHDC10, KLHDC2, KLHDC3, KLHL1, KLHL10, KLHL11, KLHL12, KLHL13, KLHL14, KLHL15, KLHL17, KLHL18, KLHL2, KLHL20, KLHL21, KLHL22, KLHL23, KLHL24, KLHL25, KLHL26, KLHL27, KLHL28, KLHL29, KLHL3, KLHL30, KLHL31, KLHL32, KLHL33, KLHL34, KLHL35, KLHL36, KLHL38, KLHL4, KLHL40, KLHL41, KLHL42, KLHL5, KLHL6, KLHL7, KLHL8, KLHL9, KMT2A, KMT2B, KMT2C, KMT2D, LATS1, LHX1, LITAF, LLGL1, LMO7, LNX1, LNX2, LONRF1, LONRF2, LONRF3, LRR1, LRRC14, LRRC28, LRRC41, LRRC42, LRRC58, LRSAM1, LRWD1, LTN1, LYST, LZTR1, MAGEA1, MAGEA10, MAGEA11, MAGEA12, MAGEA2, MAGEA3, MAGEA4, MAGEA6, MAGEA8, MAGEA9B, MAGEB1, MAGEB10, MAGEB16, MAGEB18, MAGEB2, MAGEB3, MAGEB4, MAGEB5, MAGEB6, MAGEC1, MAGEC2, MAGEC3, MAGED1, MAGED2, MAGED4B, MAGEE1, MAGEE2, MAGEF1, MAGEH1, MAGEL2, MALT1, MAP3K1, MAPKBP1, MARCHF1, MARCHF10, MARCHF11, MARCHF2, MARCHF3, MARCHF4, MARCHF5, MARCHF6, MARCHF7, MARCHF8, MARCHF9, MDM2, MDM4, MED16, MED8, MEFV, MEX3A, MEX3B, MEX3C, MEX3D, MGRN1, MIB1, MIB2, MID1, MID2, MIOS, MKRN1, MKRN2, MKRN3, MLST8, MNAT1, MPG, MPP7, MSL2, MTF2, MUL1, MYCBP2, MYLIP, MYNN, NACC1, NACC2, NARF, NAT10, NBEAL1, NBEAL2, NCCRP1, NDN, NEDD1, NEDD4, NEDD4L, NEDD8, NEURL1, NEURL1B, NEURL2, NEURL3, NFX1, NHLRC1, NLE1, NOL10, NOSIP, NSD1, NSD2, NSD3, NSMAF, NSMCE1, NSMCE2, NSMCE3, NUP37, NUP43, NUP62, NWD1, OBI1, ODAD2, OSTM1, PAAF1, PAF1, PAFAH1B1, PAK1IP1, PAM, PAM16, PARP1, PATZ1, PAXIP1, PCGF1, PCGF2, PCGF3, PCGF5, PCGF6, PCMTD1, PCMTD2, PDLIM2, PDZRN3, PDZRN4, PELI1, PELI2, PELI3, PEX10, PEX12, PEX2, PEX7, PHF1, PHF10, PHF14, PHF2, PHF21A, PHF7, PHF8, PHIP, PHRF1, PIAS2, PIAS4, PIK3R4, PINK1, PJA1, PJA2, PLAA, PLRG1, PML, POC1A, POC1B, PPARA, PPARG, PPIL2, PPP2R2A, PPP2R2B, PPP2R2C, PPP2R2D, PPWD1, PRAME, PRC1, PREB, PRKN, PRPF19, PRPF4, PTPA, PWP1, PWP2, RAB40A, RAB40AL, RAB40B, RAB40C, RABGEF1, RACK1, RAD18, RAD23A, RAE1, RAG1, RANBP2, RAPSN, RASD2, RBBP4, RBBP5, RBBP6, RBBP7, RBCK1, RBX1, RC3H1, RC3H2, RCBTB1, RCBTB2, RCHY1, REN, RFFL, RFPL1, RFPL3, RFPL4A, RFPL4B, RFWD3, RHOBTB1, RHOBTB2, RHOBTB3, RICTOR, RIGI, RING1, RLIM, RMND5A, RNF10, RNF103, RNF11, RNF111, RNF112, RNF113A, RNF113B, RNF114, RNF115, RNF121, RNF122, RNF123, RNF125, RNF126, RNF128, RNF13, RNF130, RNF133, RNF135, RNF138, RNF139, RNF14, RNF141, RNF144A, RNF144B, RNF145, RNF146, RNF148, RNF149, RNF150, RNF151, RNF152, RNF157, RNF166, RNF167, RNF168, RNF169, RNF17, RNF170, RNF175, RNF180, RNF181, RNF182, RNF183, RNF185, RNF186, RNF187, RNF19A, RNF19B, RNF2, RNF20, RNF207, RNF208, RNF212, RNF213, RNF214, RNF215, RNF216, RNF217, RNF220, RNF222, RNF24, RNF25, RNF26, RNF31, RNF32, RNF34, RNF38, RNF39, RNF4, RNF40, RNF41, RNF43, RNF44, RNF5, RNF6, RNF7, RNF8, RNFT1, RNFT2, RPTOR, RRP9, RSAD2, RSPRY1, RWDD3, SAG, SART1, SCAF11, SCAP, SEC13, SEC31A, SEC31B, SEH1L, SETMAR, SH3RF1, SH3RF2, SH3RF3, SHARPIN, SHKBP1, SHPRH, SIAH1, SIAH2, SIVA1, SKIC8, SKP1, SKP2, SLX4, SMU1, SMURF1, SMURF2, SNRNP40, SNURF, SOCS1, SOCS2, SOCS3, SOCS4, SOCS5, SOCS6, SOCS7, SPAG16, SPOP, SPOPL, SPSB1, SPSB2, SPSB3, SPSB4, SQSTM1, SSR3, STAMBP, STC1, STRAP, STRN, STRN3, STRN4, STUB1, STXBP5, STXBP5L, SYVN1, TAF3, TAF5, TAF5L, TANK, TBC1D31, TBL1X, TBL1XR1, TBL1Y, TBL2, TBL3, TEP1, THOC3, THOC6, TLE1, TLE2, TLE3, TLE4, TLE6, TMEM129, TMEM183A, TMF1, TNFAIP1, TNFAIP3, TOM1, TOPORS, TOR1AIP2, TRAF1, TRAF2, TRAF3, TRAF3IP2, TRAF4, TRAF5, TRAF6, TRAF7, TRAIP, TRIB3, TRIM10, TRIM11, TRIM13, TRIM14, TRIM15, TRIM16, TRIM17, TRIM2, TRIM21, TRIM22, TRIM23, TRIM24, TRIM25, TRIM26, TRIM27, TRIM28, TRIM29, TRIM3, TRIM31, TRIM32, TRIM33, TRIM34, TRIM35, TRIM36, TRIM37, TRIM38, TRIM39, TRIM4, TRIM40, TRIM41, TRIM42, TRIM43, TRIM44, TRIM45, TRIM46, TRIM47, TRIM48, TRIM49, TRIM49B, TRIM49D2, TRIM5, TRIM50, TRIM51, TRIM52, TRIM54, TRIM55, TRIM56, TRIM58, TRIM59, TRIM6, TRIM60, TRIM61, TRIM62, TRIM63, TRIM64, TRIM65, TRIM66, TRIM67, TRIM68, TRIM69, TRIM7, TRIM71, TRIM72, TRIM73, TRIM74, TRIM77, TRIM8, TRIM9, TRIML1, TRIP12, TRO, TRPC4AP, TSPAN17, TTC3, TULP4, UBE2G1, UBE2O, UBE3A, UBE3B, UBE3C, UBE3D, UBE4A, UBE4B, UBL4A, UBOX5, UBR1, UBR2, UBR3, UBR4, UBR5, UBR7, UCHL1, UFL1, UHRF1, UHRF2, UNK, UNKL, UPF1, UTP15, UTP18, VHL, VPS11, VPS18, VPS41, VPS8, WDFY1, WDFY2, WDFY3, WDFY4, WDHD1, WDR1, WDR11, WDR12, WDR13, WDR17, WDR18, WDR20, WDR24, WDR25, WDR26, WDR27, WDR3, WDR31, WDR33, WDR36, WDR37, WDR38, WDR4, WDR41, WDR43, WDR44, WDR45, WDR45B, WDR47, WDR48, WDR49, WDR5, WDR53, WDR54, WDR55, WDR59, WDR5B, WDR6, WDR62, WDR64, WDR7, WDR70, WDR72, WDR74, WDR75, WDR76, WDR77, WDR81, WDR82, WDR83, WDR86, WDR87, WDR88, WDR89, WDR90, WDR91, WDR97, WDSUB1, WDTC1, WIPI2, WRAP53, WRAP73, WSB1, WSB2, WWP1, WWP2, XIAP, ZBTB1, ZBTB10, ZBTB11, ZBTB14, ZBTB16, ZBTB17, ZBTB18, ZBTB2, ZBTB20, ZBTB21, ZBTB22, ZBTB24, ZBTB25, ZBTB3, ZBTB33, ZBTB34, ZBTB35, ZBTB37, ZBTB38, ZBTB39, ZBTB4, ZBTB40, ZBTB41, ZBTB42, ZBTB43, ZBTB44, ZBTB45, ZBTB46, ZBTB47, ZBTB48, ZBTB49, ZBTB5, ZBTB6, ZBTB7A, ZBTB7B, ZBTB7C, ZBTB8A, ZBTB8B, ZBTB9, ZC3HC1, ZER1, ZFP91, ZFPL1, ZMIZ1, ZMIZ2, ZNF106, ZNF230, ZNF474, ZNF598, ZNRF1, ZNRF2, ZNRF3, ZNRF4, ZSWIM2, ZSWIM5, ZSWIM8, ZYG11A, ZYG11B

Column: 41467_2023_42233_MOESM6_ESM.xlsx-Fig2b-d-symbol; 41467_2023_42233_MOESM6_ESM.xlsx-FigS2-symbol
Caption: Source Data
Genes (685): AAMP, ABTB1, ABTB3, AHCTF1, AHI1, AHR, AMBRA1, ANAPC1, ANAPC10, ANAPC11, ANAPC2, ANAPC4, ANAPC5, ANAPC7, ANKIB1, ANKRD9, APAF1, ARID1A, ARID1B, ARIH1, ARIH2, ARMC5, ARNT, ARPC1A, ARPC1B, ASB1, ASB13, ASB3, ASB6, ATG16L1, ATG5, AURKA, BACH1, BARD1, BAZ1A, BAZ1B, BCL6, BFAR, BIRC2, BIRC3, BIRC6, BIRC7, BMI1, BOP1, BPTF, BRAP, BRCA1, BRWD1, BRWD3, BTBD1, BTBD10, BTBD2, BTBD3, BTBD7, BTBD8, BTBD9, BTRC, BUB3, CADPS2, CAP1, CBL, CBLB, CBLC, CBLL1, CBX4, CCAR1, CCNF, CDC16, CDC20, CDC23, CDC27, CDC34, CDC40, CDH1, CGRRF1, CHAF1B, CHD3, CHD4, CHD6, CHFR, CIAO1, CISH, CNOT4, COP1, COPA, COPB2, CORO1A, CORO1B, CORO1C, CORO2A, CORO7, CRBN, CREBBP, CSTF1, CUL1, CUL2, CUL3, CUL4A, CUL4B, CUL5, CUL7, CUL9, DCAF1, DCAF10, DCAF12, DCAF13, DCAF15, DCAF16, DCAF4, DCAF5, DCAF6, DCAF7, DCAF8, DCAF8L2, DCUN1D1, DCUN1D2, DCUN1D3, DCUN1D5, DDB1, DDB2, DENND3, DIDO1, DLG4, DMWD, DMXL1, DMXL2, DNAAF10, DPF1, DPF2, DPH7, DTL, DTX2, DTX3, DTX3L, DYNC1I2, DYNC2I1, DYNC2I2, DYRK2, DZIP3, ECT2L, EED, EIF3I, EIPR1, ELOA, ELOB, ELOC, ELP2, EML2, EML3, EML4, EP300, ERCC8, F12, FAF2, FANCL, FBH1, FBXL12, FBXL14, FBXL15, FBXL16, FBXL17, FBXL18, FBXL19, FBXL20, FBXL3, FBXL6, FBXO11, FBXO17, FBXO2, FBXO21, FBXO22, FBXO27, FBXO28, FBXO3, FBXO30, FBXO31, FBXO33, FBXO38, FBXO4, FBXO41, FBXO42, FBXO46, FBXO5, FBXO6, FBXO7, FBXO9, FBXW11, FBXW2, FBXW4, FBXW5, FBXW7, FBXW8, FBXW9, FEM1B, FEM1C, FUS, FYCO1, FZR1, G2E3, GAN, GEMIN5, GNB1, GNB1L, GNB2, GNB3, GNB4, GNB5, GRWD1, GTF3C1, GTF3C2, GZF1, HACE1, HDAC6, HECTD1, HECTD3, HECTD4, HECW1, HERC1, HERC2, HERC3, HERC4, HERC5, HIRA, HLTF, HOXB4, HUWE1, IBTK, IFT122, IFT172, IFT80, ING1, ING2, ING3, INTS12, IRAK1, IRAK4, IRF2BP1, IRF2BPL, ITCH, IVNS1ABP, JADE1, JADE2, KAT2B, KAT6A, KATNB1, KBTBD11, KBTBD2, KBTBD4, KBTBD6, KBTBD7, KBTBD8, KCMF1, KCTD10, KCTD11, KCTD12, KCTD15, KCTD16, KCTD18, KCTD20, KCTD3, KCTD5, KCTD8, KCTD9, KDM2A, KDM2B, KDM5A, KDM5B, KDM5C, KDM5D, KDM7A, KEAP1, KIF21A, KITLG, KLHDC2, KLHDC3, KLHL11, KLHL12, KLHL13, KLHL15, KLHL20, KLHL21, KLHL22, KLHL23, KLHL24, KLHL26, KLHL27, KLHL36, KLHL7, KLHL8, KLHL9, KMT2A, KMT2B, KMT2C, KMT2D, LATS1, LLGL1, LMO7, LONRF2, LRR1, LRRC14, LRRC41, LRRC42, LRRC58, LRSAM1, LRWD1, LTN1, LZTR1, MAGEA1, MAGEA12, MAGEA2, MAGEA3, MAGEA4, MAGEB2, MAGEC1, MAGEC2, MAGED1, MAGED2, MALT1, MAP3K1, MAPKBP1, MARCHF4, MARCHF5, MARCHF6, MARCHF7, MARCHF8, MDM2, MDM4, MED16, MED8, MEX3C, MEX3D, MGRN1, MIB1, MIB2, MID1, MIOS, MKRN1, MKRN2, MLST8, MNAT1, MPG, MPP7, MSL2, MTF2, MUL1, MYCBP2, MYLIP, MYNN, NACC1, NACC2, NARF, NAT10, NBEAL1, NBEAL2, NEDD1, NEDD4, NEDD4L, NEDD8, NFX1, NLE1, NOL10, NOSIP, NSD1, NSD2, NSD3, NSMAF, NSMCE2, NSMCE3, NUP43, NUP62, OBI1, ODAD2, PAAF1, PAF1, PAFAH1B1, PAK1IP1, PAM, PARP1, PATZ1, PAXIP1, PCGF2, PCGF3, PCGF5, PCGF6, PCMTD2, PDLIM2, PEX10, PEX12, PEX2, PEX7, PHF1, PHF10, PHF14, PHF2, PHF8, PHIP, PHRF1, PIAS2, PIAS4, PIK3R4, PINK1, PJA2, PLAA, PLRG1, PML, POC1B, PPARA, PPARG, PPIL2, PPP2R2A, PPP2R2B, PPP2R2D, PPWD1, PRAME, PRC1, PREB, PRPF19, PRPF4, PTPA, PWP1, PWP2, RABGEF1, RACK1, RAD18, RAE1, RANBP2, RAPSN, RBBP4, RBBP5, RBBP6, RBBP7, RBCK1, RBX1, RC3H1, RC3H2, RCHY1, REN, RFFL, RFPL4B, RFWD3, RHOBTB3, RICTOR, RIGI, RING1, RMND5A, RNF10, RNF112, RNF114, RNF123, RNF126, RNF138, RNF139, RNF14, RNF141, RNF149, RNF157, RNF169, RNF175, RNF185, RNF19A, RNF2, RNF20, RNF213, RNF214, RNF216, RNF220, RNF25, RNF31, RNF34, RNF4, RNF40, RNF41, RNF43, RNF5, RNF7, RNF8, RNFT1, RNFT2, RPTOR, RRP9, RSPRY1, SAG, SART1, SCAF11, SCAP, SEC13, SEC31A, SEH1L, SETMAR, SH3RF1, SHARPIN, SHPRH, SIAH1, SIAH2, SIVA1, SKP1, SKP2, SLX4, SMU1, SMURF1, SMURF2, SNRNP40, SOCS1, SOCS2, SOCS3, SOCS6, SPOP, SPOPL, SPSB2, SPSB3, SQSTM1, STAMBP, STRAP, STRN, STRN3, STRN4, STUB1, SYVN1, TAF3, TAF5, TAF5L, TANK, TBC1D31, TBL1XR1, TBL2, TBL3, TEP1, THOC3, THOC6, TLE3, TLE4, TMEM129, TMEM183A, TMF1, TNFAIP1, TNFAIP3, TOPORS, TRAF1, TRAF2, TRAF3, TRAF3IP2, TRAF4, TRAF5, TRAF6, TRAF7, TRAIP, TRIB3, TRIM11, TRIM13, TRIM14, TRIM16, TRIM2, TRIM21, TRIM23, TRIM24, TRIM25, TRIM26, TRIM27, TRIM28, TRIM3, TRIM32, TRIM33, TRIM36, TRIM37, TRIM38, TRIM4, TRIM41, TRIM44, TRIM47, TRIM5, TRIM56, TRIM59, TRIM65, TRIM66, TRIM7, TRIM72, TRIM8, TRIP12, TRPC4AP, TTC3, UBE2O, UBE3A, UBE3B, UBE3C, UBE3D, UBE4A, UBE4B, UBOX5, UBR1, UBR2, UBR3, UBR4, UBR5, UBR7, UCHL1, UFL1, UHRF1, UHRF2, UNK, UNKL, UPF1, UTP15, UTP18, VHL, VPS11, VPS18, VPS41, VPS8, WDFY1, WDFY2, WDFY3, WDFY4, WDHD1, WDR1, WDR11, WDR12, WDR18, WDR24, WDR26, WDR3, WDR33, WDR36, WDR37, WDR4, WDR41, WDR43, WDR44, WDR45B, WDR47, WDR48, WDR5, WDR54, WDR55, WDR59, WDR6, WDR62, WDR7, WDR70, WDR74, WDR75, WDR76, WDR77, WDR81, WDR82, WDR83, WDR89, WDR90, WDR91, WDSUB1, WDTC1, WIPI2, WRAP53, WRAP73, WWP1, WWP2, XIAP, ZBTB1, ZBTB10, ZBTB11, ZBTB14, ZBTB16, ZBTB20, ZBTB21, ZBTB22, ZBTB24, ZBTB33, ZBTB35, ZBTB38, ZBTB40, ZBTB43, ZBTB44, ZBTB5, ZBTB7A, ZBTB7B, ZBTB9, ZC3HC1, ZER1, ZFP91, ZFPL1, ZMIZ1, ZMIZ2, ZNF106, ZNF598, ZSWIM8, ZYG11B

Column: 41467_2023_42233_MOESM6_ESM.xlsx-Fig3a-Unnamed_0; 41467_2023_42233_MOESM6_ESM.xlsx-Fig3b-Unnamed_0
Caption: Source Data
Genes (49): AMFR, ANAPC11, ARIH1, BMI1, CDC20, DCAF11, DCAF12, DCAF8, DDB2, FBXO7, FBXW5, HECTD1, HECTD3, HERC2, HUWE1, KEAP1, MDM2, MGRN1, NOSIP, PJA2, PML, PPIL2, RBBP6, RING1, RNF13, RNF130, RNF14, RNF181, RNF19A, RNF213, RNF26, RNF31, RNF4, RNF40, RNF5, SIAH2, STUB1, SYVN1, TRIM11, TRIM22, TRIM26, TRIM27, TRIM28, TRIP12, UBE3A, UBE3C, UBE4B, UBR4, ZNRF1

Column: 41467_2023_42233_MOESM6_ESM.xlsx-Figure3c-symbol; 41467_2023_42233_MOESM6_ESM.xlsx-Figure3c-symbol_1
Caption: Source Data
Genes (18): BOP1, CDH1, CHD3, CSTF1, DIDO1, FBXO11, FBXO22, GTF3C2, KDM5B, PAK1IP1, PCGF2, RNF2, RNF6, TBL1X, TRAF7, TRIM29, ZBTB44, ZNRF1

Column: 41467_2023_42233_MOESM6_ESM.xlsx-Fig4a-Unnamed_0; 41467_2023_42233_MOESM6_ESM.xlsx-Fig4b-Unnamed_0
Caption: Source Data
Genes (53): AHR, ASB1, ASB2, ASB4, ASB6, BIRC3, CCNF, DCAF10, DCAF12, DTX1, ERCC8, FBXO4, FBXO40, FBXO6, HACE1, HECTD2, HECW1, HERC5, HERC6, KBTBD13, KCTD21, KLHL11, KLHL2, KLHL3, MARCHF3, MARCHF4, MID1, NHLRC1, PELI3, PEX10, PEX12, PRKN, RAD18, RFWD3, RHOBTB1, SAG, SKP2, SPSB2, TOPORS, TRAIP, TRIM11, TRIM24, TRIM36, TRIM37, TRIM39, TRIM46, UBR2, UBR7, UHRF1, VHL, XIAP, ZNRF3, ZNRF4

Column: 41467_2023_42233_MOESM6_ESM.xlsx-Fig4c-symbol
Caption: Source Data
Genes (44): AHR, ANAPC10, ATG5, AURKA, BRWD1, BTBD3, CBLC, CBX4, CDC20, CSTF1, CUL7, DCAF12, DTX3L, EIPR1, FBXO6, INTS12, IRF2BP1, ITCH, KBTBD4, NACC1, NOL10, NSD2, NUP37, PAK1IP1, PHF14, PPARG, PRC1, RFFL, RNF113A, RNF128, RNF8, RRP9, TOR1AIP2, TRAF2, TRIB3, TRIM11, TRIM21, TRIM29, TRIM37, TRIM44, UBR7, VHL, WDR43, XIAP

Column: 41467_2023_42233_MOESM6_ESM.xlsx-Fig5a-gene
Caption: Source Data
Genes (44): ABL1, ALK, ANLN, AR, BCL6, BRAF, BRD4, BTK, CD274, CDK4, CDK6, CLIC4, COMT, COPS6, COPS8, CRBN, CSNK1A1, CSNK2A1, DNAJB12, EEF2K, EGFR, FLT3, IKZF1, ITPA, KIF2C, KRAS, MCL1, MDM2, MORF4L1, NTRK3, PIK3CA, PPP1CC, PTK2, RAD18, RPL27, SKP1, SLC16A1, SNRPF, SNRPN, STAT3, TTK, VHL, VRK2, ZFP91

Column: 41467_2023_42233_MOESM6_ESM.xlsx-Fig5b-gene
Caption: Source Data
Genes (50): ABL2, ANLN, ATF1, B2M, BRCC3, CBFA2T3, CDC42, CDK6, CDKN1A, CELF1, CSNK1A1, CSNK1E, DDX3X, DNAJB2, EMG1, ERI1, GNAQ, GRB2, GTF2B, HNRNPD, ID3, IKZF1, IKZF3, IRS1, ITK, LCK, LEF1, MDM2, NEFH, NF2, PABPC4, PLK1, PSMC3, PSMD8, RAB14, RAC1, RHEB, RHOA, RPL5, RPS13, SBDS, SNRPN, SPART, STK4, SUFU, TMEM165, TNS4, TTK, UBE2A, WDR75

Column: 41467_2023_42233_MOESM6_ESM.xlsx-Fig5d-symbol_E3
Caption: Source Data
Genes (43): AHR, ATG16L1, AURKA, BIRC2, BIRC3, CADPS2, CBX4, CDC20, CNOT4, COP1, CRBN, DCAF11, DCUN1D1, DTX3L, FBXL17, FBXL19, HERC2, IRAK4, ITCH, KATNB1, KCTD11, KEAP1, MDM2, NSMCE2, PLAA, RBBP5, RNF114, RNF4, SKP2, SMURF2, SOCS1, SOCS6, SPOPL, SPSB2, TRAF3IP2, TRIM24, TRIM33, TRIM5, UBR1, VHL, WDR48, WDR5, XIAP

Column: 41467_2023_42233_MOESM6_ESM.xlsx-Fig5d-symbol_sub
Caption: Source Data
Genes (60): ABL1, ABL2, ACKR3, AR, ATF1, BAP1, BAX, BAZ1A, BCL3, BCOR, BUB1B, CASP3, CASP8, CASP9, CBFB, CBL, CCND1, CCND3, CDK12, CDK4, CDK6, CREB1, CTNNB1, DDX3X, EGFR, FEN1, GNA11, GNAQ, IKZF1, JUN, KEAP1, KRAS, LCK, LPP, MAP2K1, MAP2K2, MAP3K1, MAPK1, MAX, MDM2, MGMT, MYC, MYD88, NCOR2, PATZ1, PIK3R1, PTPN6, RAC1, RB1, RHOA, RPL10, RPL22, RPL5, RUNX1, SGK1, SMARCA4, TCF7L2, TP53, VHL, ZMYM3

Column: 41467_2023_42233_MOESM6_ESM.xlsx-Fig6c-d-symbol
Caption: Source Data
Genes (1063): AAMP, ABTB1, ABTB2, ABTB3, AHCTF1, AHI1, AHR, AIRE, AMBRA1, AMFR, ANAPC1, ANAPC10, ANAPC11, ANAPC13, ANAPC2, ANAPC4, ANAPC5, ANAPC7, ANKIB1, ANKRD9, APAF1, APC2, APPBP2, AREL1, ARID1A, ARID1B, ARIH1, ARIH2, ARK2C, ARMC5, ARNT, ARPC1A, ARPC1B, ASB1, ASB10, ASB11, ASB12, ASB13, ASB14, ASB15, ASB16, ASB17, ASB18, ASB2, ASB3, ASB4, ASB5, ASB6, ASB7, ASB8, ASB9, ATG16L1, ATG16L2, ATG5, AURKA, BACH1, BACH2, BARD1, BAZ1A, BAZ1B, BCL6, BCL6B, BFAR, BIRC2, BIRC3, BIRC6, BIRC7, BMI1, BOP1, BPTF, BRAP, BRCA1, BRWD1, BRWD3, BTBD1, BTBD10, BTBD18, BTBD19, BTBD2, BTBD3, BTBD6, BTBD7, BTBD8, BTBD9, BTRC, BUB3, C10orf90, C17orf78, CADPS2, CAP1, CAPS2, CBL, CBLB, CBLC, CBLL1, CBLL2, CBX4, CCAR1, CCIN, CCNB1IP1, CCNF, CDC16, CDC20, CDC20B, CDC23, CDC26, CDC27, CDC34, CDC40, CDCA3, CDH1, CFAP251, CFAP52, CGRRF1, CHAF1B, CHD3, CHD4, CHD6, CHFR, CIAO1, CISH, CNOT4, COP1, COPA, COPB2, CORO1A, CORO1B, CORO1C, CORO2A, CORO2B, CORO6, CORO7, CRBN, CREBBP, CSTF1, CUL1, CUL2, CUL3, CUL4A, CUL4B, CUL5, CUL7, CUL9, DAW1, DCAF1, DCAF10, DCAF11, DCAF12, DCAF12L1, DCAF12L2, DCAF13, DCAF15, DCAF16, DCAF17, DCAF4, DCAF4L1, DCAF4L2, DCAF5, DCAF6, DCAF7, DCAF8, DCAF8L1, DCAF8L2, DCST1, DCUN1D1, DCUN1D2, DCUN1D3, DCUN1D5, DDB1, DDB2, DENND3, DET1, DIDO1, DLG4, DMWD, DMXL1, DMXL2, DNAAF10, DNAI1, DNAI2, DNAI3, DNAI4, DPF1, DPF2, DPF3, DPH7, DTL, DTX1, DTX2, DTX3, DTX3L, DTX4, DYNC1I1, DYNC1I2, DYNC2I1, DYNC2I2, DYRK2, DZIP3, E4F1, ECT2L, EED, EFCAB8, EIF3I, EIPR1, ELOA, ELOA2, ELOB, ELOC, ELP2, EML1, EML2, EML3, EML4, EML5, EML6, ENC1, EP300, EPS8L3, ERCC8, F12, FAF2, FANCL, FBH1, FBXL12, FBXL13, FBXL14, FBXL15, FBXL16, FBXL17, FBXL18, FBXL19, FBXL2, FBXL20, FBXL22, FBXL3, FBXL4, FBXL5, FBXL6, FBXL7, FBXL8, FBXO10, FBXO11, FBXO15, FBXO16, FBXO17, FBXO2, FBXO21, FBXO22, FBXO24, FBXO25, FBXO27, FBXO28, FBXO3, FBXO30, FBXO31, FBXO32, FBXO33, FBXO34, FBXO36, FBXO38, FBXO39, FBXO4, FBXO40, FBXO41, FBXO42, FBXO43, FBXO44, FBXO45, FBXO46, FBXO47, FBXO48, FBXO5, FBXO6, FBXO7, FBXO8, FBXO9, FBXW10, FBXW10B, FBXW11, FBXW12, FBXW2, FBXW4, FBXW5, FBXW7, FBXW8, FBXW9, FEM1A, FEM1B, FEM1C, FUS, FYCO1, FZR1, G2E3, GAN, GEMIN5, GID4, GNB1, GNB1L, GNB2, GNB3, GNB4, GNB5, GRWD1, GTF2H2C, GTF3C1, GTF3C2, GZF1, HACE1, HDAC6, HECTD1, HECTD2, HECTD3, HECTD4, HECW1, HECW2, HERC1, HERC2, HERC3, HERC4, HERC5, HERC6, HIC1, HIC2, HIRA, HLTF, HOXB4, HUWE1, IBTK, IFT122, IFT172, IFT80, IL17RB, ING1, ING2, ING3, ING4, ING5, INTS12, IRAK1, IRAK4, IRF2BP1, IRF2BPL, ITCH, IVNS1ABP, JADE1, JADE2, KAT2B, KAT6A, KATNB1, KBTBD11, KBTBD12, KBTBD13, KBTBD2, KBTBD3, KBTBD4, KBTBD6, KBTBD7, KBTBD8, KCMF1, KCNRG, KCTD1, KCTD10, KCTD11, KCTD12, KCTD13, KCTD14, KCTD15, KCTD16, KCTD17, KCTD18, KCTD19, KCTD2, KCTD20, KCTD21, KCTD3, KCTD4, KCTD5, KCTD6, KCTD7, KCTD8, KCTD9, KDM2A, KDM2B, KDM5A, KDM5B, KDM5C, KDM5D, KDM7A, KEAP1, KIF21A, KIF21B, KITLG, KLHDC10, KLHDC2, KLHDC3, KLHL1, KLHL10, KLHL11, KLHL12, KLHL13, KLHL14, KLHL15, KLHL17, KLHL18, KLHL2, KLHL20, KLHL21, KLHL22, KLHL23, KLHL24, KLHL25, KLHL26, KLHL27, KLHL28, KLHL29, KLHL3, KLHL30, KLHL31, KLHL32, KLHL33, KLHL34, KLHL35, KLHL36, KLHL38, KLHL4, KLHL40, KLHL41, KLHL42, KLHL5, KLHL6, KLHL7, KLHL8, KLHL9, KMT2A, KMT2B, KMT2C, KMT2D, LATS1, LHX1, LITAF, LLGL1, LMO7, LNX1, LNX2, LONRF1, LONRF2, LONRF3, LRR1, LRRC14, LRRC28, LRRC41, LRRC42, LRRC58, LRSAM1, LRWD1, LTN1, LYST, LZTR1, MAGEA1, MAGEA10, MAGEA11, MAGEA12, MAGEA3, MAGEA4, MAGEA6, MAGEA8, MAGEA9B, MAGEB1, MAGEB10, MAGEB16, MAGEB18, MAGEB2, MAGEB3, MAGEB4, MAGEB5, MAGEB6, MAGEC1, MAGEC2, MAGEC3, MAGED1, MAGED2, MAGEE1, MAGEE2, MAGEF1, MAGEH1, MAGEL2, MALT1, MAP3K1, MAPKBP1, MARCHF1, MARCHF10, MARCHF2, MARCHF3, MARCHF4, MARCHF5, MARCHF6, MARCHF7, MARCHF8, MARCHF9, MDM2, MDM4, MED16, MED8, MEFV, MEX3A, MEX3B, MEX3C, MEX3D, MGRN1, MIB1, MIB2, MID1, MID2, MIOS, MKRN1, MKRN2, MKRN3, MLST8, MNAT1, MPG, MPP7, MSL2, MTF2, MUL1, MYCBP2, MYLIP, MYNN, NACC1, NACC2, NARF, NAT10, NBEAL1, NBEAL2, NCCRP1, NDN, NEDD1, NEDD4, NEDD4L, NEDD8, NEURL1, NEURL1B, NEURL2, NFX1, NHLRC1, NLE1, NOL10, NOSIP, NSD1, NSD2, NSD3, NSMAF, NSMCE1, NSMCE2, NSMCE3, NUP37, NUP43, NUP62, NWD1, OBI1, ODAD2, OSTM1, PAAF1, PAF1, PAFAH1B1, PAK1IP1, PAM, PAM16, PARP1, PATZ1, PAXIP1, PCGF1, PCGF2, PCGF3, PCGF5, PCGF6, PCMTD1, PCMTD2, PDLIM2, PDZRN3, PDZRN4, PELI1, PELI2, PELI3, PEX10, PEX12, PEX2, PEX7, PHF1, PHF10, PHF14, PHF2, PHF21A, PHF7, PHF8, PHIP, PHRF1, PIAS2, PIAS4, PIK3R4, PINK1, PJA1, PJA2, PLAA, PLRG1, PML, POC1A, POC1B, PPARA, PPARG, PPIL2, PPP2R2A, PPP2R2B, PPP2R2C, PPP2R2D, PPWD1, PRAME, PRC1, PREB, PRKN, PRPF19, PRPF4, PTPA, PWP1, PWP2, RAB40A, RAB40AL, RAB40B, RAB40C, RABGEF1, RACK1, RAD18, RAD23A, RAE1, RAG1, RANBP2, RAPSN, RASD2, RBBP4, RBBP5, RBBP6, RBBP7, RBCK1, RBX1, RC3H1, RC3H2, RCBTB1, RCBTB2, RCHY1, REN, RFFL, RFPL1, RFPL3, RFPL4B, RFWD3, RHOBTB1, RHOBTB2, RHOBTB3, RICTOR, RIGI, RING1, RLIM, RMND5A, RNF10, RNF103, RNF11, RNF111, RNF112, RNF113A, RNF113B, RNF114, RNF115, RNF121, RNF122, RNF123, RNF125, RNF126, RNF128, RNF13, RNF130, RNF133, RNF135, RNF138, RNF139, RNF14, RNF141, RNF144A, RNF144B, RNF145, RNF146, RNF148, RNF149, RNF150, RNF151, RNF152, RNF157, RNF166, RNF167, RNF168, RNF169, RNF17, RNF170, RNF175, RNF180, RNF181, RNF182, RNF183, RNF185, RNF186, RNF19A, RNF19B, RNF2, RNF20, RNF207, RNF208, RNF212, RNF213, RNF214, RNF215, RNF216, RNF217, RNF220, RNF222, RNF24, RNF25, RNF26, RNF31, RNF32, RNF34, RNF38, RNF39, RNF4, RNF40, RNF41, RNF43, RNF44, RNF5, RNF6, RNF7, RNF8, RNFT1, RNFT2, RPTOR, RRP9, RSAD2, RSPRY1, RWDD3, SAG, SART1, SCAF11, SCAP, SEC13, SEC31A, SEC31B, SEH1L, SETMAR, SH3RF1, SH3RF2, SHARPIN, SHKBP1, SHPRH, SIAH1, SIAH2, SIVA1, SKIC8, SKP1, SKP2, SLX4, SMU1, SMURF1, SMURF2, SNRNP40, SNURF, SOCS1, SOCS2, SOCS3, SOCS4, SOCS5, SOCS6, SOCS7, SPAG16, SPOP, SPOPL, SPSB1, SPSB2, SPSB3, SPSB4, SQSTM1, SSR3, STAMBP, STC1, STRAP, STRN, STRN3, STRN4, STUB1, STXBP5, STXBP5L, SYVN1, TAF3, TAF5, TAF5L, TANK, TBC1D31, TBL1X, TBL1XR1, TBL1Y, TBL2, TBL3, TEP1, THOC3, THOC6, TLE1, TLE2, TLE3, TLE4, TLE6, TMEM129, TMEM183A, TMF1, TNFAIP1, TNFAIP3, TOM1, TOPORS, TOR1AIP2, TRAF1, TRAF2, TRAF3, TRAF3IP2, TRAF4, TRAF5, TRAF6, TRAF7, TRAIP, TRIB3, TRIM10, TRIM11, TRIM13, TRIM14, TRIM15, TRIM16, TRIM17, TRIM2, TRIM21, TRIM22, TRIM23, TRIM24, TRIM25, TRIM26, TRIM27, TRIM28, TRIM29, TRIM3, TRIM31, TRIM32, TRIM33, TRIM34, TRIM35, TRIM36, TRIM37, TRIM38, TRIM39, TRIM4, TRIM40, TRIM41, TRIM42, TRIM43, TRIM44, TRIM45, TRIM46, TRIM47, TRIM48, TRIM49, TRIM49B, TRIM49D2, TRIM5, TRIM50, TRIM51, TRIM52, TRIM54, TRIM55, TRIM56, TRIM58, TRIM59, TRIM6, TRIM60, TRIM61, TRIM62, TRIM63, TRIM65, TRIM66, TRIM67, TRIM68, TRIM69, TRIM7, TRIM71, TRIM72, TRIM73, TRIM74, TRIM77, TRIM8, TRIM9, TRIML1, TRIP12, TRO, TRPC4AP, TSPAN17, TTC3, TULP4, UBE2G1, UBE2O, UBE3A, UBE3B, UBE3C, UBE3D, UBE4A, UBE4B, UBL4A, UBOX5, UBR1, UBR2, UBR3, UBR4, UBR5, UBR7, UCHL1, UFL1, UHRF1, UHRF2, UNK, UNKL, UPF1, UTP15, UTP18, VHL, VPS11, VPS18, VPS41, VPS8, WDFY1, WDFY2, WDFY3, WDFY4, WDHD1, WDR1, WDR11, WDR12, WDR13, WDR17, WDR18, WDR20, WDR24, WDR25, WDR26, WDR27, WDR3, WDR31, WDR33, WDR36, WDR37, WDR38, WDR4, WDR41, WDR43, WDR44, WDR45, WDR45B, WDR47, WDR48, WDR49, WDR5, WDR53, WDR54, WDR55, WDR59, WDR5B, WDR6, WDR62, WDR64, WDR7, WDR70, WDR72, WDR74, WDR75, WDR76, WDR77, WDR81, WDR82, WDR83, WDR86, WDR87, WDR88, WDR89, WDR90, WDR91, WDR97, WDSUB1, WDTC1, WIPI2, WRAP53, WRAP73, WSB1, WSB2, WWP1, WWP2, XIAP, ZBTB1, ZBTB10, ZBTB11, ZBTB14, ZBTB16, ZBTB17, ZBTB18, ZBTB2, ZBTB20, ZBTB21, ZBTB22, ZBTB24, ZBTB25, ZBTB3, ZBTB33, ZBTB34, ZBTB35, ZBTB37, ZBTB38, ZBTB39, ZBTB4, ZBTB40, ZBTB41, ZBTB42, ZBTB43, ZBTB44, ZBTB45, ZBTB46, ZBTB47, ZBTB48, ZBTB49, ZBTB5, ZBTB6, ZBTB7A, ZBTB7B, ZBTB7C, ZBTB8A, ZBTB8B, ZBTB9, ZC3HC1, ZER1, ZFP91, ZFPL1, ZMIZ1, ZMIZ2, ZNF106, ZNF230, ZNF474, ZNF598, ZNRF1, ZNRF2, ZNRF3, ZNRF4, ZSWIM2, ZSWIM5, ZSWIM8, ZYG11A, ZYG11B
